Paper: PMC4967818
Gene lists read by software from the paper's tables and supplementary files (Rummagene). Names were converted to human gene symbols, whatever the organism studied; row order is not kept.

Column: rsob150193supp1.xls-Table_S2-Table_S2_Overview_of_the_effects_of_the_GRAla610Val_substitution_on_transcriptional_responses_of_PBMC_to_DEX_ex_vivo
Caption: Table S1. Overview of the effects of the GRAla610Val substitution on studied traits. Table S2. Overview of the effects of the GRAla610Val substitution on transcriptional responses of PBMCs to DEX ex vivo. Table S3. Oligonucleotides used in qPCR
Genes (7): DUSP1, FKBP5, IFNG, IL1B, IL2, TNF, TSC22D3

Column: rsob150193supp1.xls-Table_S3-Table_S3_Oligonucleotides_used_in_qPCR
Genes (25): AKR1D1, AVP, BDNF, CRH, CRHBP, CRHR1, CRHR2, DUSP1, FKBP4, FKBP5, FOS, HSD11B1, HSD11B2, IFNG, IL1B, IL2, NR3C1, NR3C2, PCK1, RPL32, SERPINA6, SRD5A1, TNF, TSC22D2, TSC22D3
